Paper: PMC9373374
Gene lists read by software from the paper's tables and supplementary files (Rummagene). Names were converted to human gene symbols, whatever the organism studied; row order is not kept.

Column: 12967_2022_Article_3561.nxml--Variant
Caption: All patients with the HLA-A Val91Met variant (rs79**3**)  P-values for PFS, LRR, MFS, and OS for patients with these variants vs. withoutTSC2HLA-A V91MaHLA-A R68KaFANCD2IFIT2GEN1NCOR2TET2MKI67FANCIRAD51DIL10RAIDH1HLA-F N353LFANCA V6DbFANCA 5cHLA-B Y140FHLA-DMA/B 5dDYNC2H1 Q304LDYNC2H1 N1576KPPP1R15ASLX4HLA-DQA2
Genes (14): FANCD2, FANCI, GEN1, HLA-DQA2, IDH1, IFIT2, IL10RA, MKI67, NCOR2, PPP1R15A, RAD51D, SLX4, TET2, TSC2
